Paper: PMC11047960
Source: Rummagene, which extracts columns of genes from supplementary tables. Genes are given as human symbols even where the study used another organism, and not in the table's order.

Column: bioengineering-11-00388.nxml-Table_2-Gene
Genes (11): COL5A2, OSBPL9, COL5A1, SMAD3, NUCLEOLIN, CCND1, FGFR1, PLOD2, SCYL1, PRRC2A, SLC38A1
